Paper: PMC10781883
Source: Rummagene, which extracts columns of genes from supplementary tables. Genes are given as human symbols even where the study used another organism, and not in the table's order.

Column: mmc7.docx-1-Protein; mmc4.xlsx-Intersection_analysis-Unnamed_3; mmc3.xlsx-Intersection_analysis-Unnamed_3
Caption: Supplementary material
Genes (29): AR, CASP3, CASP7, CCNA2, CCNB1, CCNB2, CDK1, CDK2, CTSB, CTSD, CYP17A1, CYP3A4, EGFR, F2R, HSP90AA1, IDH1, JAK2, MAPK14, MDM2, MET, MTOR, NR3C1, NR3C2, PGR, PIK3CA, PSEN2, PTK2, RAF1, STAT3

Column: mmc7.docx-2-Protein
Caption: Supplementary material
Genes (20): ABCG2, AKT1, CCND1, CDK4, CTSB, GSK3B, MAP2K1, MAPK14, MET, MMP13, MYLK, NOS2, NQO1, NQO2, NR1H2, PARP1, PLAUR, PSEN2, STAT3, TOP2A

Column: mmc2.xlsx-SwissTarget_Prediction-Unnamed_1
Caption: Supplementary material
Genes (96): ABCG2, AKR1B1, AKT1, ALOX5, AVPR1A, BDKRB1, BRD3, BRD4, CACNA1B, CACNA1C, CACNA1G, CAPN1, CAPN2, CDK9, CHRM4, CHRNA7, CMA1, CNR1, CNR2, CREBBP, CRHR1, CTSB, CTSK, CTSL, CTSS, CTSV, DRD2, DRD3, DRD4, DYRK1A, EPHX2, F10, FAAH, FAP, GHSR, GPBAR1, GRM5, GSK3B, HCRTR1, HCRTR2, HPGDS, HSD11B1, HTR1A, KCNA5, KCNH2, LRRK2, MAP2K1, MAPK14, MET, MMP13, MTNR1A, MTNR1B, MYLK, NAMPT, NOS1, NOS2, NOS3, NPY5R, NQO1, NQO2, NR1H2, NR1H3, OXTR, P2RX7, PARP1, PDE10A, PDE3A, PDE4B, PDE4D, PDE5A, PDE7A, PDE9A, PIM1, PIM2, PLAUR, PRKDC, PTGER1, RORC, SCN2A, SCN3A, SCN5A, SCN8A, SCN9A, SIRT2, SLC6A5, SLC6A9, SMO, SSTR3, STAT3, TACR1, TNKS, TOP2A, TRPA1, TRPC3, TRPC6, TSPO

Column: mmc2.xlsx-Final_list_of_Genes-GSK2801_targets; mmc4.xlsx-Intersection_analysis-Unnamed_2; mmc3.xlsx-Intersection_analysis-Unnamed_2
Caption: Supplementary material
Genes (108): ABCG2, AKR1B1, AKT1, ALOX5, APH1A, APH1B, AVPR1A, BDKRB1, BRD3, BRD4, CACNA1B, CACNA1C, CACNA1G, CAPN1, CAPN2, CCND1, CDK4, CDK5, CDK5R1, CDK9, CHRM4, CHRNA7, CMA1, CNR1, CNR2, CREBBP, CRHR1, CTSB, CTSK, CTSL, CTSS, CTSV, DRD2, DRD3, DRD4, DYRK1A, EPHX2, F10, FAAH, FAP, FNTA, FNTB, GHSR, GPBAR1, GRM5, GSK3B, HCRTR1, HCRTR2, HPGDS, HSD11B1, HTR1A, KCNA5, KCNH2, LRRK2, MAP2K1, MAPK14, MET, MMP13, MTNR1A, MTNR1B, MYLK, NAMPT, NCSTN, NOS1, NOS2, NOS3, NPY5R, NQO1, NQO2, NR1H2, NR1H3, OXTR, P2RX7, PARP1, PDE10A, PDE3A, PDE4B, PDE4D, PDE5A, PDE7A, PDE9A, PIM1, PIM2, PLAUR, PRKDC, PSEN1, PSEN2, PSENEN, PTGER1, RORC, SCN2A, SCN3A, SCN5A, SCN8A, SCN9A, SIRT2, SLC6A5, SLC6A9, SMO, SSTR3, STAT3, TACR1, TNKS, TOP2A, TRPA1, TRPC3, TRPC6, TSPO

Column: mmc4.xlsx-Intersection_analysis-Unnamed_0; mmc3.xlsx-Genes_from_MalaCards-BC_Genes_from_MalaCards; mmc3.xlsx-Intersection_analysis-Unnamed_0
Caption: Supplementary material
Genes (873): ABCA1, ABCA3, ABCB1, ABCC1, ABCC11, ABCC12, ABCC2, ABCG2, ABI1, ABL1, ABRAXAS1, ACTB, ACTN4, ADAM11, ADAM12, ADAR, AFAP1, AGR2, AGR3, AHR, AKAP13, AKIP1, AKR1C3, AKT1, AKT2, ALCAM, ALDH1A1, ALK, AMPH, ANAPC5, ANGPT2, ANKRD30A, ANXA1, ANXA2, ANXA5, AOPEP, APC, APEX1, APOD, APPBP2, AR, AREG, ARFGEF3, ARHGEF2, ARID4B, ARRDC3, ATAD2, ATF2, ATM, ATR, AURKA, AURKB, AXIN2, AXL, BAG1, BAK1, BANP, BAP1, BARD1, BAX, BCAR1, BCAR3, BCAS1, BCAS2, BCAS3, BCAS4, BCDIN3D, BCL2, BCL2L1, BCL2L11, BDNF, BECN1, BEX2, BIN1, BIRC5, BLTP2, BMI1, BMP1, BMP10, BMP2, BMP4, BMP6, BMP7, BMPR1A, BPHL, BRAF, BRCA1, BRCA2, BRIP1, BRMS1, BRMS1L, BSCL2, BSG, BTC, BTK, BUB1B, C11orf65, CA2, CA9, CALM1, CALML4, CASP2, CASP3, CASP7, CASP8, CASP9, CAV1, CBFB, CCAR2, CCDC170, CCL2, CCL5, CCN1, CCN2, CCN4, CCNA2, CCNB1, CCNB2, CCND1, CCND2, CCND3, CCNE1, CCNE2, CCNG1, CCNH, CCNT2, CCR6, CCR7, CD24, CD274, CD44, CDC25A, CDC25C, CDC27, CDC42, CDC5L, CDC73, CDCA7, CDH1, CDH13, CDH2, CDH3, CDK1, CDK2, CDK4, CDK6, CDK7, CDKN1A, CDKN1B, CDKN2A, CDKN2C, CDKN3, CEACAM5, CEBPB, CEMIP, CEP85L, CHEK1, CHEK2, CIB1, CKS1B, CLCA2, CLDN4, CLDN7, CLDND1, CLOCK, CLU, COL11A1, COMT, COX7A2L, CREB1, CREBBP, CRIPTO, CSF1, CSF1R, CSF2, CSF3, CSK, CSN2, CST6, CTCF, CTLA4, CTNNB1, CTNND1, CTSB, CTSD, CTTN, CUEDC2, CUL1, CUL3, CXCL12, CXCL8, CXCR4, CYCS, CYP17A1, CYP19A1, CYP1A1, CYP1A2, CYP1B1, CYP24A1, CYP2D6, CYP3A4, CYP3A5, DDR1, DDR2, DDX3X, DHFR, DKC1, DKK1, DNMT1, DNMT3B, DPYD, DUSP1, DUSP3, E2F1, E2F3, ECM1, ECT2, EDNRA, EFNA1, EFNA3, EGF, EGFR, EGR1, EHMT1, EI24, EIF3A, EIF3E, EIF3H, EIF4E, EIF4EBP1, ELAVL1, ELF3, ELOC, EMSY, ENAH, ENG, ENO1, EP300, EPAS1, EPCAM, EPHA2, EPHA3, EPHA4, EPHB4, EPOR, EPSTI1, ERBB2, ERBB3, ERBB4, ERCC1, ERCC2, ERCC3, ERCC6, EREG, ERVH48-1, ESR1, ESR2, ESRRA, ESRRG, ETS1, ETV1, ETV4, EZH2, EZR, F2R, FABP3, FABP4, FAM3C, FANCC, FANCD2, FANCM, FAS, FASLG, FASN, FBLN1, FBXW7, FGF1, FGF2, FGF3, FGF4, FGF6, FGF7, FGF8, FGFR1, FGFR2, FGFR3, FGFR4, FHIT, FLNB, FLT1, FLT4, FN1, FOS, FOSL1, FOXA1, FOXC1, FOXM1, FOXO1, FOXO3, FOXP3, FSCN1, FUS, FZR1, GAB1, GADD45A, GAPDH, GATA3, GDF15, GH1, GHRH, GJA1, GLI1, GMNN, GNAS, GNG3, GNRH1, GPC6, GPER1, GPNMB, GPR161, GPX1, GRB2, GRB7, GREB1, GRM1, GRN, GRP, GSK3B, GSN, GSTM1, GSTP1, H2AC18, H2AX, HBEGF, HBP1, HDAC1, HDAC2, HDAC4, HDAC5, HDAC6, HDAC9, HEATR6, HERC2, HFE, HGF, HIF1A, HLA-G, HMGA1, HMGB1, HMMR, HMOX1, HNF1A, HNRNPK, HOXA5, HPR, HPSE, HRAS, HSD17B1, HSP90AA1, HSPA4, HSPA5, HSPA8, HSPB1, HSPB2, HSPB8, IBSP, ICAM1, ICAM5, ID1, IDH1, IDO1, IFI16, IFI27, IFNA2, IFNB1, IFNG, IGF1, IGF1R, IGF2, IGF2R, IGFBP1, IGFBP2, IGFBP3, IGFBP4, IGFBP5, IGFBP6, IKBKB, IKBKE, IL10, IL11, IL17A, IL1B, IL2, IL2RA, IL3, IL4, IL6, ING1, INPPL1, INS, INSR, IRS1, IRS2, ITGA3, ITGA6, ITGAV, ITGB1, ITGB3, ITGB3BP, ITGB4, JAG1, JAK2, JUN, KDM3B, KDM4B, KDM4C, KDM5B, KDR, KEAP1, KIAA1671, KIF15, KISS1, KIT, KITLG, KLC1, KLF17, KLF4, KLF5, KLK10, KLK13, KLK14, KLK3, KLK9, KLLN, KRAS, KRT14, KRT18, KRT19, KRT20, KRT5, KRT7, KRT8, KSR1, LASP1, LCN2, LDB1, LDHA, LEP, LEPR, LGALS1, LGALS3, LHCGR, LIFR, LIMK1, LMTK3, LOX, LOXL2, LRATD2, LRRC56, LSM1, LSP1, LYVE1, MACF1, MACROD1, MACROH2A1, MAD1L1, MAD2L1, MAGED2, MAP2K1, MAP2K3, MAP2K4, MAP2K5, MAP3K1, MAPK1, MAPK10, MAPK12, MAPK14, MAPK3, MAPK7, MAPK8, MAPK9, MATK, MCL1, MCM2, MDM2, MED1, MED12, MED14, MET, MKI67, MLH1, MMP1, MMP11, MMP13, MMP14, MMP17, MMP2, MMP3, MMP7, MMP9, MRC2, MRE11, MSH2, MSH3, MSH6, MSR1, MST1R, MT-CYB, MTA1, MTA3, MTDH, MTHFR, MTOR, MTUS1, MUC1, MUCL1, MUTYH, MVP, MYB, MYC, MYH9, MYLK, NAT1, NAT2, NBN, NCOA1, NCOA2, NCOA3, NCOA6, NCOR1, NCOR2, NEK2, NET1, NF1, NF2, NFE2L2, NFKB1, NFKBIA, NGF, NGFR, NHERF1, NKX2-1, NME1, NOP16, NOS2, NOTCH1, NOTCH4, NOVA1, NPM1, NQO1, NQO2, NR1H2, NR1I2, NR3C1, NR3C2, NRG1, NRP1, NRP2, NT5E, NTRK1, NTRK2, NTRK3, NUS1, ODC1, OGG1, OLA1, P3H2, PAK1, PALB2, PARP1, PAXIP1, PBOV1, PCID2, PCNA, PDCD1, PDCD4, PDGFA, PDGFB, PDGFRA, PDGFRB, PDLIM2, PDPN, PEA15, PELP1, PER1, PFN1, PGR, PHB1, PHLDA2, PIK3CA, PIK3CB, PIK3CG, PIK3R1, PIK3R4, PIN1, PIP, PLA2G10, PLAU, PLAUR, PLCB1, PLCG1, PLD2, PLEKHA8, PLK1, PMS2, POLE, POLQ, POSTN, POU5F1, PPARA, PPARG, PPM1D, PPP1R14C, PPP1R1B, PPP1R3A, PPP2R1A, PPP2R2A, PPP5C, PRDM14, PRDM2, PRKAA1, PRKAA2, PRKACA, PRKCA, PRKCB, PRKCD, PRKCQ, PRKD1, PRKD3, PRL, PRLR, PRMT2, PRMT7, PRRC2A, PRSS50, PSEN2, PSIP1, PSMA1, PSMB5, PTEN, PTGS2, PTHLH, PTK2, PTK2B, PTK6, PTN, PTP4A1, PTPA, PTPN11, PTPN3, PTPN9, PTPRC, PTPRG, PTTG1, PXN, PYHIN1, QSOX1, RAB25, RAC1, RAC3, RAD21, RAD50, RAD51, RAD51B, RAD51C, RAD51D, RAD52, RAD54L, RAF1, RANBP9, RARA, RARB, RARG, RARS1, RASSF1, RB1, RB1CC1, RBBP4, RBBP8, RBX1, RELA, RELB, RERG, REST, RET, RHNO1, RHOA, RHOB, RHOBTB2, RHOC, RLIM, RNF11, RNF146, ROBO1, ROCK1, ROCK2, ROR1, ROR2, RPS6KA3, RPS6KB1, RRAS, RRAS2, RUNX2, RUNX3, RYBP, S100A14, S100A2, S100A4, S100A6, S100A7, SAFB, SAFB2, SCGB1D2, SCGB2A2, SCGB3A1, SDC1, SEMA3A, SERPINA3, SERPINB2, SERPINB5, SERPINE1, SF3B1, SF3B2, SFN, SGK3, SGO1, SHBG, SHC1, SIRT1, SKP2, SLC2A1, SLC39A6, SLC67A1, SLX4, SMAD2, SMAD3, SMAD4, SMAD7, SMARCA4, SMC4, SNAI1, SNAI2, SNCG, SOCS3, SOD2, SOX2, SOX4, SP1, SPARC, SPDEF, SPHK1, SPHK2, SPP1, SRA1, SRC, SRRM3, SSTR2, ST14, ST18, ST8SIA1, STARD13, STAT1, STAT3, STAT5A, STAT5B, STIM1, STK11, STMN1, STRADA, STS, SULF2, SULT1A1, SULT1E1, SUSD2, SVEP1, SYK, SYP, TACC1, TACC2, TCF7L2, TCIM, TCP1, TEK, TERT, TFAP2A, TFAP2C, TFF1, TGFA, TGFB1, TGFB2, TGFB3, TGFBR1, TGFBR2, TGFBR3, TGIF1, THBS1, THBS4, TIE1, TIMELESS, TIMP1, TIMP2, TIMP3, TIMP4, TJP1, TMPRSS6, TNC, TNF, TNFRSF10A, TNFRSF10B, TNFRSF11A, TNFRSF11B, TNFSF10, TNFSF11, TOP1, TOP2A, TOX3, TP53, TP53BP1, TP63, TP73, TPD52, TPD52L1, TPD52L2, TPM1, TPM2, TPM3, TRERF1, TRIM24, TSG101, TTC4, TUBB, TUG1, TUNAR, TWIST1, TXN, TYMP, TYMS, UGDH, UHRF1, UIMC1, VDR, VEGFA, VEGFC, VEGFD, VIM, VTN, VWA5A, WASF3, WNT1, WNT10B, WNT3, WNT5A, WT1, WWC1, WWOX, WWTR1, XBP1, XDH, XIAP, XPO1, XRCC1, XRCC2, XRCC3, XRCC5, XRCC6, YBX1, ZEB1, ZEB2, ZFHX3, ZFP36, ZNF350, ZNF365, ZNF703

Column: mmc4.xlsx-Intersection_analysis-Unnamed_1; mmc1.xlsx-Final_list_of_Genes-JQ1_targets; mmc3.xlsx-Intersection_analysis-Unnamed_1
Caption: Supplementary material
Genes (113): ACHE, ADORA1, ADORA2A, ADORA2B, ADORA3, ALOX15, ALOX5, ALOX5AP, APH1A, APH1B, AR, AVPR1A, AVPR2, BAZ2B, BRD2, BRD3, BRD4, BRDT, BRPF1, CASP1, CASP3, CASP7, CCKAR, CCNA1, CCNA2, CCNB1, CCNB2, CCNB3, CDK1, CDK2, CDK5, CDK5R1, CDK9, CHRM3, CNR1, CNR2, CPB1, CRHR1, CTSB, CTSD, CTSK, CTSL, CTSS, CYP17A1, CYP2C19, CYP2C9, CYP3A4, DRD3, EGFR, ELANE, F10, F2R, FAAH, FKBP1A, GABRA1, GABRA2, GABRB2, GABRG2, GCK, GHSR, GRM2, GRM5, HCRTR1, HCRTR2, HSD11B1, HSP90AA1, IDH1, JAK1, JAK2, JAK3, KIF11, LIPE, MAPK11, MAPK14, MDM2, MET, MME, MTOR, NAAA, NAMPT, NCSTN, NPEPPS, NR3C1, NR3C2, PDE10A, PDE4D, PDE5A, PDE9A, PGR, PIK3CA, PPIA, PSEN1, PSEN2, PSENEN, PTAFR, PTGDR2, PTGER1, PTK2, RAF1, RORC, S1PR1, SAE1, SLC6A2, STAT3, TACR1, TACR3, TBXAS1, TNFRSF1A, TRPC3, TRPC6, UBA2, VCP, ZAP70

Column: mmc4.xlsx-Intersection_analysis-Intersection_Analysis; mmc3.xlsx-Intersection_analysis-Intersection_Analysis
Caption: Supplementary material
Genes (21): ABCG2, AKT1, CCND1, CDK4, CREBBP, CTSB, GSK3B, MAP2K1, MAPK14, MET, MMP13, MYLK, NOS2, NQO1, NQO2, NR1H2, PARP1, PLAUR, PSEN2, STAT3, TOP2A

Column: mmc4.xlsx-Intersection_analysis-Unnamed_5; mmc3.xlsx-Intersection_analysis-Unnamed_5
Caption: Supplementary material
Genes (41): ALOX5, APH1A, APH1B, AVPR1A, BRD3, BRD4, CDK5, CDK5R1, CDK9, CNR1, CNR2, CRHR1, CTSB, CTSK, CTSL, CTSS, DRD3, F10, FAAH, GHSR, GRM5, HCRTR1, HCRTR2, HSD11B1, MAPK14, MET, NAMPT, NCSTN, PDE10A, PDE4D, PDE5A, PDE9A, PSEN1, PSEN2, PSENEN, PTGER1, RORC, STAT3, TACR1, TRPC3, TRPC6

Column: mmc4.xlsx-Intersection_analysis-Unnamed_6; mmc3.xlsx-Intersection_analysis-Unnamed_6
Caption: Supplementary material
Genes (5): CTSB, MAPK14, MET, PSEN2, STAT3

Column: mmc1.xlsx-SwissTarget_Prediction-Unnamed_1
Caption: Supplementary material
Genes (92): ACHE, ADORA1, ADORA2A, ADORA2B, ADORA3, ALOX15, ALOX5, ALOX5AP, AR, AVPR1A, AVPR2, BAZ2B, BRD2, BRD3, BRD4, BRDT, BRPF1, CASP1, CASP3, CASP7, CCKAR, CDK9, CHRM3, CNR1, CNR2, CPB1, CRHR1, CTSB, CTSD, CTSK, CTSL, CTSS, CYP17A1, CYP2C19, CYP2C9, CYP3A4, DRD3, EGFR, ELANE, F10, F2R, FAAH, FKBP1A, GCK, GHSR, GRM2, GRM5, HCRTR1, HCRTR2, HSD11B1, HSP90AA1, IDH1, JAK1, JAK2, JAK3, KIF11, LIPE, MAPK11, MAPK14, MDM2, MET, MME, MTOR, NAAA, NAMPT, NPEPPS, NR3C1, NR3C2, PDE10A, PDE4D, PDE5A, PDE9A, PGR, PIK3CA, PPIA, PTAFR, PTGDR2, PTGER1, PTK2, RAF1, RORC, S1PR1, SLC6A2, STAT3, TACR1, TACR3, TBXAS1, TNFRSF1A, TRPC3, TRPC6, VCP, ZAP70
